Source: Rummagene, which extracts columns of genes from supplementary tables. Genes are given as human symbols even where the study used another organism, and not in the table's order.

Genes (50): PAWR, SNX6, S100A9, FBLN2, CMBL, MANF, ACTBL2, EFNA1, MMP2, C3, THBS1, NT5E, CCN2, RALA, PPP2CA, HMGB1, COCH, ADAM12, RPLP2, NEFH, FRAS1, LTBP2, PSMC3, COL5A1, CCN1, ANOS1, COL4A2, SET, DNAJA1, PLCB4, QPCT, KBTBD11, RPLP1, COL4A1, HMGB2, KYAT3, CRK, MAN1B1, EIF4G2, GRB2, SERPINE1, HSPG2, FBLN1, MEGF6, SLC38A10, TGFBI, SEPTIN8, COL4A3, LOX, PTMA
Column: nihpp-2023.12.14.571757v1.nxml--gene_name
Caption: 2-fold compared to the vehicle control after 1 week of CHIR treatment (1 μM, **Table 1**)  Top 50 proteins reduced (40 by ≥ 2-fold) after one-week CHIR99021 treatment of ARPE-19 cellsCOL5A1CCN2DNAJA1SETMMP2LTBP2SERPINE1ANOS1NT5ECMBLMANFSLC38A10LOXCCN1COL4A2RALAHMGB1S100A9CRKCOL4A1PAWRTGFBIMAN1B1KBTBD11PTMAACTBL2NEFHCOL4A3FBLN1PPP2CAMEGF6SEPTIN8PSMC3FBLN2PLCB4EFNA1ADAM12HSPG2C3RPLP2FRAS1GRB2RPLP1KYAT3SNX6EIF4G2QPCTCOCHHMGB2THBS1

Paper: PMC10760106
